Paper: PMC12828145
Gene lists read by software from the paper's tables and supplementary files (Rummagene). Names were converted to human gene symbols, whatever the organism studied; row order is not kept.

Column: mmc1.docx-0-Primer
Genes (9): BGLAP, COL2A1, FABP4, GAPDH, KDR, PECAM1, PPARG, RUNX2, SOX9
